Paper: PMC3342120
Source: Rummagene, which extracts columns of genes from supplementary tables. Genes are given as human symbols even where the study used another organism, and not in the table's order.

Column: 1479-5876-10-54.nxml--Ribosomal_protein
Caption: following treatment at day 1 and 2 are presented in Table 2 and Table **3**  Elongation and Initiation factors down regulatedEEF1B2EEF1DEEF1GEEF2Initiation factorEIF2AK3eIF3kEIF3S5EIF3S6IPEIF3S7EIF3S8EIF4BEIF5B
Genes (28): RPL10, RPL10A, RPL13, RPL13A, RPL15, RPL18, RPL18A, RPL22, RPL29, RPL3, RPL35, RPL35A, RPL36, RPL4, RPL6, RPL8, RPLP0, RPS14, RPS16, RPS19, RPS2, RPS28, RPS3, RPS5, RPS6, RPS7, RPS8, RPS9

Column: 1479-5876-10-54.nxml--Elongation_factor
Genes (11): EEF1B2, EEF1D, EEF1G, EEF2, EIF2AK3, EIF3C, EIF3D, EIF3F, EIF3L, EIF4B, EIF5B
